Gene lists read by software from the paper's tables and supplementary files (Rummagene). Names were converted to human gene symbols, whatever the organism studied; row order is not kept.

Genes (620): SRSF11, SMARCC2, GDI2, VPS4B, HMGB1, ARHGEF1, MCTP2, TMBIM6, PUM1, ADK, HNRNPU, TMPO, ATM, EEF1B2, ANKRD11, FGFR1OP2, CHD7, EVL, MEF2A, SLC38A1, PSAP, TNRC6B, PHYKPL, TMEM123, STK4, RPSA, HP1BP3, EEF1A1, BDP1, KIF5B, HNRNPA2B1, MIS18BP1, FCHSD2, AP3B1, MAT2B, SFPQ, MBD4, TMED4, RPL14, SMG1, MTPN, HLA-B, APRT, HDAC1, RNMT, RPL38, CYRIB, ANKHD1, HIF1A, SH3KBP1, TRIM22, THOC2, ANKRD10, CHURC1, SRSF4, EML4, LUC7L3, CSNK1A1, TAF15, IFT57, TSC22D3, SF3B1, PRPF8, PIKFYVE, TRA2A, PLEKHF2, NUCKS1, GCC2, SAFB, HNRNPH1, DCAF7, ACTR2, SH3BP5, TCTN1, DDX6, STAG2, RPS3A, HNRNPC, ATF6B, REL, FLI1, MYH9, DHX36, SMARCE1, CD164, AKNA, PRKCB, NASP, DDX39B, TRIM44, CCND3, GOLGA4, RPL23, PLEKHA2, PAK2, U2SURP, CD200, LSM14A, GTF2I, SHOC2, FCRL3, RPL24, ZNF207, LBR, RBM6, GAPT, SNX29, DDX17, STK38, SMDT1, ITGA4, LAT2, RPL18A, KPNB1, ITPR1, MPHOSPH8, ZFP36L2, TMBIM4, ARHGAP30, CALM2, IFI16, EPC1, LENG8, SESN1, ARID4B, TRAM1, PLAC8, FXYD5, BLNK, CD22, ZCCHC7, CHD9, MYLIP, MYCBP2, PTP4A2, RPS7, C11orf58, PRPF40A, PRPF38B, RPS3, P2RY10, RBBP4, PHC3, YWHAZ, CYTH1, PIAS1, LCP1, CCNL1, OFD1, COXFA4, PAX5, N4BP2L2, PSMB9, MAP3K1, SP110, ARL6IP5, XAF1, CLEC2D, MANBA, MKRN1, RPL19, UBE3A, APPL1, MALT1, UBE2I, HIGD2A, ANKRD44, YBX3, PAPOLA, WSB1, DEK, NKTR, RPS2, CD55, YWHAB, CELF2, RNF141, PPP3CA, USP10, HLA-DOB, CAP1, RPL36AL, NIN, RIC3, JUN, STK17B, HSP90AA1, KMT2E, MAT2A, ST3GAL1, NCOR1, EIF2AK3, SECISBP2, RPL10A, CAST, PLD4, STRBP, CLK1, YTHDC1, BTLA, PHIP, ALOX5, EBF1, STMN1, KTN1, NCKAP1L, ARID5B, TCF25, BCL7A, ADD3, PARP14, TPP1, BNIP2, KDM4C, SRRM2, ACAP2, SET, JARID2, FAM3C, NFKBIA, ISG20, ARL6IP1, PRRC2C, NUCLEOLIN, PHF14, BRD2, LYST, POLR2A, LSM8, FGD2, STAG3, PPM1K, SMARCC1, HLA-DQB1, RPS15, G3BP1, RPL8, PRCP, POU2F2, AFF3, SYK, EPB41, CAPZA2, BBLN, TGOLN2, TMEM154, PDCD6IP, PCM1, ZNF706, FCER2, KLF2, CD72, SRSF1, PNISR, WDR33, ZC3HAV1, RPS26, NR3C1, ARHGAP15, MDM4, PHF3, IKZF3, CDK5RAP3, SOCS1, NEMF, WAC, GLG1, PUM2, EEF1D, RPL22, RPL3, ADAR, HSP90B1, SYPL1, CEPT1, STX7, OXA1L, HBB, PNN, RPS12, BANK1, P2RY8, RALGPS2, BPTF, TSPAN13, CYFIP2, PDCD10, PHF11, HHEX, POLR2J3, DOCK8, ELF1, RPL26, LYSMD2, MYC, TLN1, TCF4, OST4, EAPP, KHDRBS1, KHDRBS2, NRDC, ARID1B, CDK13, EEF1G, RPL22L1, SCAF11, PPP1CC, CDC42, RPL30, SENP6, BUB3, LAPTM5, TAF1D, DRAM2, PCMTD1, UPF2, GIT2, RPL5, OSBPL8, PPP4R3A, PHB2, SNRPD2, PCSK7, EIF3A, HNRNPF, CD47, HLA-DQA2, PSMC6, UBXN4, GRSF1, NSA2, RSRP1, ARF6, LSM7, ROCK1, PRRC2B, PPP1R2, RPS5, CUL5, CEP350, RAB2A, BRD4, RPS15A, LAIR1, SSBP2, MARCHF1, GLIPR1, SMCHD1, DYNLL1, COBLL1, CREB1, OGT, RPS4X, AFF4, PRKACB, FNTA, PLEK, NIPBL, RPL7A, MS4A1, RPLP1, AFTPH, RPL12, EIF3K, CIITA, VPS36, HLA-E, PRMT2, TRIM38, PARK7, NPEPPS, RNASEH2B, HLA-DMB, PCBP2, SETD2, TRAF5, LITAF, BTF3, CLIC4, BBX, SETX, BIRC6, SRSF5, MACF1, ZNF292, CD53, MDH2, MFF, RPS14, EIF4G2, ADAM19, PNRC1, CD180, ARPC5, CYBB, EIF3H, PLEKHG1, KMT2A, ATP2B1, INPP5D, MORC3, UBE2J1, SON, TMF1, RPL29, PPP1R12A, SEC63, RPS19, IFNAR1, ANP32A, RHOH, PIK3IP1, WASF2, APLP2, HVCN1, ARL4A, FCRL2, AKAP9, VHL, MTDH, SPTBN1, EMB, TLK1, RPL13A, SNAP23, ACTR3, ATF7IP, SKAP2, JMJD1C, TMT1A, TLR10, TTC14, CHD2, CLEC17A, SP140L, ACIN1, COL19A1, BACH2, RPL35A, CLINT1, VPS35, PRDM2, RAD21, LTA4H, RAP1B, CTSS, RBM39, RPL23A, SRRM1, RPL36A, WDR83OS, MEF2C, ZFP36, JAK1, GCNT1, RPL27A, SWAP70, TPR, PDCD4, UTRN, RSBN1L, CAMK2D, ETS1, SMARCA5, LBH, TTC3, PCF11, PPP3CC, RAPGEF6, IQSEC1, EIF4A2, CNTNAP2, SMIM14, MSL3, ADD1, ARPC4, PPP1R18, ZEB2, TIA1, TAF7, MBNL1, ORAI2, UBC, FOXP1, CD48, STAT6, RTN4, EFCAB14, NACA, PXK, ZBTB20, ZNF800, MT-ND1, USP8, VPS13C, IQGAP1, FCRL1, GRB2, MTSS1, TNFRSF13C, RPL32, PSME1, THRAP3, KIAA0040, AHNAK, BCL11A, CYB561A3, SLTM, S100A10, FNBP4, UVRAG, KLF6, RBM25, CAPZA1, RPL17, ABLIM1, ICAM3, IKZF1, DGKD, NME2, NCOA3, LRRFIP1, CCDC85B, ZNF638, PPP4R3B, PTBP3, FRYL, ASH1L, RPL11, PCBP1, EIF2S3, USP15, PRP4K, PCDH9, DCK, APBB1IP, USP34, ERICH1, GPBP1, ABHD14B, MOB1A, CNTRL, RPL6, PARP1, LNPEP, SMC6, GTF3A, AKAP13, KMT2C, AP1S2, EMP3, NAP1L1, PTPRC, ATRX, BAZ1A, RIOK3, SRSF2, RABGAP1L, RPS20, HLA-DQA1, SAT1, ARRDC2, S100A9, HNRNPD, HLA-A, DDIT4, ARHGAP17, NOTCH2, LARS1, RSF1, TCEA1, PTPRCAP, TGFBR2, BCLAF1, ARL6IP4, HERPUD1, LAPTM4A, CCNG2, EIF1B, CAMK1D, DAPP1, NFATC3, ARGLU1, SYNGR2, ERH, RBL2, UHMK1, HLA-DRB1, NT5E, ITSN2, ZRANB2, CDCA7L, SESTD1, TAX1BP1, DDX5, PARP15, CDC42SE1, RPL10, RPLP0, DDX24, PLCG2, DDX46, HNRNPR, LUC7L2, RNF213, FAM13B, ARID1A, RPL18, GLO1, FUS, RPS9, SP140, HLA-C, CDC40, SSH2, RB1, CCAR1, RBBP6, ATP10D
Column: 41514_2024_185_MOESM7_ESM.xlsx-B_naive-name

Genes (146): CD53, NME2, RPL18A, RPS4X, TSPO, TXNIP, CLEC2D, RSRP1, PCBP2, CCL5, PABPC1, TMA7, ARGLU1, PIAS1, FTL, TPT1, SAP18, DUSP1, RPS3, RPL3, HLA-C, CELF2, ZRANB2, DENND2D, MT-ND6, MT2A, HNRNPF, RPL36AL, GIMAP1, RBM39, JUNB, VIM, S100A10, RPL10A, SRSF2, CX3CR1, YTHDC1, ARPC4, STK4, ACTG1, RPS23, RPS21, RPL6, CTSW, PRRC2C, PTPRC, PYHIN1, RPL4, RPS26, RPL24, CD3D, CDC42, ZFP36L2, RBL2, RPL37A, COX4I1, WAS, CALM2, COMMD6, SMG1, RPL7A, SRSF11, CD74, ARHGAP15, H4C3, HLA-DPA1, ANAPC16, MZT2B, MT-ATP8, FTH1, RPS2, UCP2, SLAMF1, GNLY, CNN2, RPL19, RPS3A, MBNL1, ACTB, GZMA, RPL17, GUK1, TC2N, CD3G, FGFBP2, NACA, KLF2, ABRACL, RPL18, DDIT4, SON, LCP1, CD52, MT1E, UBL5, RPL14, CD164, MT-ATP6, PSME1, RPL38, PLAC8, PRMT2, KLF6, RPS6, RPL8, ACTR3, RPL29, LUC7L3, HLA-DRB5, MT-ND1, RPL26, GIMAP7, RPLP1, CORO1A, ZFP36, CD48, MT1X, ITM2A, RPL5, CFL1, PCBP1, NFATC2, RPLP0, DIP2A, HLA-B, CASP8, TTC14, N4BP2L2, RPS28, RPL23, HLA-DRB1, EEF1B2, RPL23A, MT-ND4L, RPS29, SMDT1, RNF149, TRAF3IP3, HNRNPA2B1, RPS19, NDUFC2, RPL39, ARPC5, ATM, IQGAP2, KPNB1
Column: 41514_2024_185_MOESM7_ESM.xlsx-CD4_CTL-name

Genes (744): SPEN, BAZ1B, KMT2C, KAT6A, VCP, CUL5, PAG1, HLA-C, JMJD1C, BLTP1, SLC4A7, CAPG, NUMA1, ZYX, CELF2, FTH1, ATF7IP, KLHL24, PPP2R5C, NSD1, SPATA13, TAF1D, WSB1, KPNB1, ZFC3H1, EIF3A, PITPNB, PUM2, NFKBIZ, GUK1, DDX24, MAML2, SHISA5, CDC42, DBI, BCLAF1, RPS26, UTRN, MYH9, AKIRIN1, ANKHD1, PTGER2, CENPC, GNB2, TRA2B, PSMC1, JAK1, TES, PPP2CA, TPR, NFATC2IP, ZBTB7A, TESPA1, RPS3A, HELZ, PRRC2C, FNTA, SYNE1, IL17RA, SPG7, ACTR3, EPC1, RRP1B, PRKCH, CYTH1, SRPK2, ZFP36, PDE3B, SYNE2, GAPDH, C12orf75, MARCKSL1, ANXA2, PBRM1, ROCK1, DIP2A, HDAC1, POGZ, CHORDC1, FUS, YME1L1, RPL23, HECTD1, ABI1, CDKN2D, GLIPR2, GON4L, APBB1IP, SRP54, DDIT4, MAN2A1, DUSP1, RAB14, ATM, USP47, AKNA, PHF20, ZRANB2, CDK11A, LRRFIP1, PIK3R1, ANP32A, SYNCRIP, SRSF11, CRIP1, FAM107B, LBH, SMARCC1, GPATCH8, EAPP, MAP4K1, RPS29, PTPN4, GIMAP2, IL6ST, MALT1, RSF1, SNRPC, ATXN7L3B, SRSF1, FRYL, TUBA1B, CD46, NOP58, PPP2R5E, SRSF4, POLR2J3, ARAP2, DCAF8, FBXO3, BAZ1A, NDUFA2, SBNO1, ZNF493, ITM2B, USP34, ITM2A, FXYD5, BCL9L, LGALS1, RAPGEF6, CRBN, USP10, AHNAK, VIM, KRAS, SF3B2, CLEC2D, CSNK1A1, ZMYM2, MRPL54, CDK17, HNRNPL, PPDPF, FLNA, AP3B1, CCND2, LARS1, THOC2, XRN1, CCR7, ADD3, IFI16, EMB, MAT2B, TTC3, KAT6B, HERC1, SPTBN1, SEC61B, PDCD4, MT1E, HNRNPU, BUB3, ASXL2, CASP8AP2, DYNC1H1, TGFBR2, RABGAP1L, PCMTD1, TIA1, SH3BGRL3, TLK1, OXA1L, ARHGAP30, TNFAIP3, PHC3, ISG20, NFATC2, PHF14, ACAP2, RPL38, MLLT3, TAGLN2, NAP1L1, RNF166, MSL3, S100A6, AP3M2, ADRM1, SETD2, PRKCB, PPIB, HLA-DQB1, ATRX, PCSK7, CD47, TNKS2, GGNBP2, PCBP1, UFM1, RNF213, SELL, C19orf53, G3BP1, EML4, IBTK, TTC14, ITFG2, GLRX, RBBP4, GTF3A, OGT, ARHGEF3, PSMB6, PUM1, PPP1R2, ZBTB38, NCOA3, HSP90B1, DIDO1, PHF20L1, LEF1, PDCD5, HERPUD1, XPO1, ZNF638, ACTN1, MRPL34, TMPO, FNBP4, RNF125, SENP6, UBTF, TERF2IP, CCNL1, PCF11, EIF4A2, SMARCA5, HSPH1, ERCC5, CSTB, BTN3A2, HLA-DPB1, SPOP, RASGRP1, STAT3, KTN1, DPP7, IVNS1ABP, WAS, MT-ND4L, RBM25, NME3, TUBA1A, PTBP3, SMARCC2, HSP90AB1, CYLD, REL, TCF12, TC2N, S100A11, ILF3, RNF149, CFAP97, ARID1A, RPL14, AAK1, UBL3, AFTPH, FUT7, UBQLN1, BBLN, BCL11B, AFF4, TRABD, LBR, CREBRF, ELF1, COMTD1, CAST, RNF7, GOLPH3, RSL1D1, RAP1B, RSBN1L, CAPZA1, CHMP2A, HNRNPUL2, CHD1, STX17, PTPRCAP, SLFN5, RPL27A, TGFB1, USP33, SATB1, RPLP0, RSBN1, SLU7, RPL6, UBC, HNRNPH1, HNRNPR, SCML4, PHIP, PHYKPL, ZNHIT1, FAM111A, SNRK, MYADM, KLF6, TGOLN2, DNAJB14, BTG1, DDX21, KDM2A, TECPR1, PAPOLA, CYFIP2, TXNIP, SERINC5, PPP1R15A, ZNF292, ANP32E, HIF1A, FLT3LG, LIME1, CASP8, CISH, TXN, MTPN, INPP4B, CLIC1, CCDC107, DOCK10, KLF12, SRRM2, AURKAIP1, TNFSF8, BZW1, IL32, TMF1, CNOT6L, SLC38A1, SON, RAP1A, AKAP9, CD40LG, PCBP2, VPS13A, PIM3, COX8A, ITGA4, UPF2, IRAK4, TMCO1, PPP1R12A, HP1BP3, PNISR, TNIK, XRN2, UQCR10, BRWD1, KDM4C, CRLF3, ARHGAP15, USP15, LNPEP, ATP2B4, HIGD2A, EFR3A, NLRP1, STAG2, TARDBP, RUNX1, MAPRE2, CD96, SSH2, RPL13A, RC3H1, ERGIC2, PRKDC, NDUFAB1, LUC7L3, CDC37, STX16, MDM4, B4GALT1, ARF4, SSB, DOK2, ALOX5AP, SET, ADAR, TRAPPC2L, LPIN2, NPEPPS, STK17B, TAF7, PSMC6, SLC7A6, ARHGAP25, NIPBL, CHCHD5, GCC2, CSRP1, PRPF38B, RPS6KA3, TNRC6B, SEC31A, SF1, GTF2I, SPN, MACF1, NR3C1, PDCD6IP, IL7R, EIF4G1, CD3G, TCF7, BAZ2A, ST3GAL1, CCDC85B, OSBPL8, HSP90AA1, NKTR, ALDOA, NDFIP1, TLE4, RBL2, HNRNPA0, PAK2, ETNK1, PIAS1, PPM1K, CASP4, C1orf162, LENG8, RTN4, DDX5, RNMT, CDC14A, EPB41, ADAM10, RAB29, PSMA4, DDX3X, PPP3CC, ODF2L, BBX, ARID4B, P2RY8, GPR174, FGFR1OP2, MBNL1, DHX36, DDX39B, CTCF, EDEM3, MYLIP, PTPRC, RANBP2, KXD1, SPSB3, RORA, PRKACB, TMEM123, LIMS1, RASA2, SRSF6, EMD, SLC38A2, NONO, DDX17, UBXN4, NDUFA6, BAX, PYHIN1, AKAP13, JUNB, PARP8, PPP1CB, NUCKS1, SLAMF1, KLF3, PRP4K, ARID1B, COX5A, TRAT1, RCAN3, ITSN2, SORL1, TRIM56, CREBZF, LPXN, CCNH, DDX39A, YTHDC1, TTC17, ANKRD44, GTF3C6, RPS20, TCF25, FAM13B, THRAP3, SETD5, KMT2E, SRSF2, RAB2A, HBB, DENND2D, KIF2A, HNRNPA3, MYCBP2, AUP1, TAF3, OFD1, SCAF11, VPS13C, IKZF1, TPP2, NUCB2, S100A9, UBE3A, RSRP1, TRA2A, RAD21, OST4, DNMT1, ETS1, SMDT1, PRDM2, UBE2L6, TTC19, COXFA4, BIRC6, CHD3, C16orf54, PHF3, NEMF, CDC40, GLG1, DUSP2, CAPN7, KLF2, CAMK4, YWHAZ, HNRNPD, KHDRBS1, PNRC1, SFPQ, RBM39, CCDC167, MRPL42, RPL41, LONP2, GZMA, TSHZ2, MAP3K1, JADE1, HLA-DRB5, KIF5B, FOXN2, RPL22L1, SRRM1, BPTF, RPL36AL, CPNE3, BRD4, DENND4C, ARPC5, TRAF3IP3, ASH1L, CAND1, NPDC1, SREK1, UBE2R2, TMEM165, IPCEF1, NIN, STK4, SSR1, TMEM106B, UTP23, ZC3HAV1, VPS36, ALDH9A1, THUMPD1, MT-ND1, RICTOR, SMARCA2, TMC8, NME2, PRPF8, SERINC1, DDX6, WNK1, STAT6, RPL19, PRPF40A, HLA-DRB1, HLA-B, PCM1, ITK, GPRIN3, UBLCP1, PLAC8, RALY, PAFAH1B1, LSM14A, HNRNPA2B1, SLTM, ATP2B1, MYL6, CD164, MTR, RNPC3, VPS4B, UVRAG, ATF6B, TMED4, ARHGEF6, SHOC2, PIM1, CEP350, IKZF3, CHD2, LAMP1, NDE1, ANKRD17, UHMK1, ACTR2, FYN, HLA-DPA1, ABLIM1, MTF2, WAPL, ZC3H13, PRRC2A, PNN, SAMD9, RPLP1, SESN3, DOCK8, STK17A, CNTRL, PRMT2, PDS5A, SF3B1, TAX1BP1, FUBP1, BTG2, NCOR1, SMCHD1, HIVEP2, WIPI2, SEC63, PDE7A, COX6A1, STK38, TSPAN14, GPBP1, PSMB8, SETX, SPTAN1, S100A4, ARGLU1, MYO1G, XRCC5, UBXN1, BRD2, XBP1, FOXP1, TPI1, TGS1, S100A10, SERINC3, CNST, MARCHF7, TIMP1, DPYD, KDM5A, SECISBP2, IRF2BP2, UBQLN2, REEP5, MRPS34, LMBRD1, PLP2, LUC7L2, CNOT8, BDP1, FYRD1, CST7, MPHOSPH8, SYNGR2, STK10, PPP4R3A, ELMO1, CANX, IL6R, GLOD4, DDX46, U2SURP, SH3KBP1, ZBTB20, CD48, NUCB1, CD74, SRSF5, LAPTM4A, GMCL1, CNOT2, CELF1, RAP2B, KMT2A, PPP4R3B, ARL6IP1, GOLGA4, NLRC3, DCAF7, TAF15, CCAR1, SMG1, SUPT16H, ABT1, ACIN1, CREB1, MZT2B, N4BP2L2, RASA3, TSPO
Column: 41514_2024_185_MOESM7_ESM.xlsx-CD4_Tcm-name

Genes (781): PRP4K, CCDC85B, CPNE3, FNBP4, CELF2, PRPF8, SACM1L, XPO1, MYCBP2, ARL6IP1, CANX, RPS26, OGT, NFATC2, DDX6, TXNIP, HLA-DPA1, CCDC88C, TMOD3, ZFC3H1, ANKRD17, PRMT2, WDR33, ADRM1, SRSF11, TEX264, PABPC4, HELZ, PREX1, TM9SF2, TMF1, TBC1D5, STX16, BDP1, SHISA5, MT1X, SYNE2, ASH1L, CAND1, ILF3, ARID4A, TNRC6B, UCP2, DDX18, RASA3, PLAC8, MAPRE2, ITM2A, IRF9, CREBRF, EFR3A, PHF3, HSP90B1, CCS, ALKBH7, CAPG, ATM, RPS3A, UPF2, SRSF1, PCBP1, SLC4A7, MT-ND1, HNRNPR, USP1, RPS20, SLTM, OXA1L, TPI1, KAT6A, ASXL1, RGCC, AFF4, PRKCH, SON, IPCEF1, PAK2, CAPZA1, CLEC2D, MTPN, ABHD14B, IL17RA, UBE2E3, GSPT1, SOCS3, HLA-B, CD226, RIOK3, ARHGAP30, PCMTD1, SENP6, NAP1L1, AKAP13, LENG8, SLFN5, HERC1, AKT3, PDCD4, SAT1, GBP5, LTB, ZMYM2, BLOC1S1, KIF2A, PPP2R5C, STX17, RTF1, MBNL1, ITGAL, KAT6B, RAPGEF6, TNFSF8, TNFRSF1B, NIPBL, RORA, RASA2, PPP4R3A, KPNB1, ACTR2, DHX36, JAK1, ACTN4, IL7R, GTF2I, ZNF800, FYN, LUC7L2, DENND2D, KHDRBS1, HLA-DQB1, RABGAP1L, MIER1, SPSB3, UFM1, KLF2, ARF6, WAPL, NDUFV2, ANP32E, CDK17, PRDX6, ZC3HAV1, BCL11B, KDM5A, FUS, SSU72, RAP1B, ITGA6, CAPZA2, SOD1, HLA-DPB1, SF3A2, DDX17, ARF4, RPL14, PTGER4, ATRX, SAMD3, PAPOLA, PRPF38B, ABT1, STRAP, DOCK10, PHIP, CRIP2, NCKAP1L, LUC7L3, GPX4, RAB6A, TMEM219, PRKCB, CDK11A, RNPC3, NEMF, PCM1, NFATC2IP, IFNGR1, PPBP, KMT2C, THUMPD1, PSMF1, VIM, JMJD1C, SERP1, ITGA4, HOPX, STK17A, TMEM106B, RAN, USP34, MALT1, PHC3, KXD1, AP3B1, PIM1, TAX1BP1, RICTOR, PHYKPL, CISH, KRAS, EML4, ARHGAP25, CAST, RCSD1, YTHDC1, UFL1, RPS29, GTF3C6, TCF25, S100A9, CBLB, IKZF1, EEF1B2, FKBP11, HAX1, TES, ANP32A, RBM6, MACF1, PDCD5, SLC40A1, FAM107B, IARS1, ETNK1, NSD1, GPBP1, LGALS1, ATXN2L, MYBL1, PLP2, FRYL, NKTR, KDM4C, RANBP2, ERGIC2, LCP1, SHOC2, FXYD7, VPS4B, CD46, NDUFA12, LPAR6, PNISR, DDX46, PHPT1, DPP7, CCNL1, CMPK1, PIAS1, LIMS1, SERINC3, IQGAP2, PDCD10, LBH, ELF1, CTSA, EDEM3, SRSF5, LRBA, ATF7IP, IQGAP1, GOLPH3, CD96, HIF1A, UBR2, APPL1, POGZ, NDE1, RSF1, CCR6, MDM4, TRAPPC2L, ISCA2, SESN1, ADAR, PHF20L1, MOB1A, CREB1, RPL8, NCOA7, INPP4A, STK38, UBXN4, TTC14, SPEN, EPS15, EIF3G, SPG7, WBP2, RSRP1, FOXP1, SLC38A2, R3HDM4, RNF126, PI16, SDF4, ARL6IP4, RPS6KA5, C16orf54, KLF6, SMARCA5, SRRM2, AASDHPPT, UBC, N4BP2L2, DCAF8, SPCS3, VPS36, HNRNPD, PCSK7, CD3G, SLC75A1, LARS1, P2RY8, COX6A1, DNAJB14, PPDPF, CHORDC1, ERAP1, CCDC167, YIPF4, RPL38, RBM39, MAT2A, ATRAID, SRSF4, WAS, ARGLU1, MYLIP, GAPDH, PPA1, HLA-DRB5, HNRNPA2B1, IL6R, CHD3, TRIP11, DIAPH1, SMARCA2, ARL4C, PHF14, PTPN4, RSBN1, SMNDC1, RPLP0, HNRNPA3, BRD4, TPP2, TMEM179B, GCC2, WNK1, NRDC, SH3YL1, FOXN2, PTGER2, LYAR, NFKBIZ, RPL22L1, ACTR3, SRPRA, PUM2, BRD2, DALRD3, TAF7, TNRC6C, SMDT1, NME2, PSMA4, TAGLN2, FNBP1, GPR174, TUBA1A, MDFIC, GUK1, NPEPPS, BBLN, MAML2, TMEM87A, ARAP2, UTRN, SETD5, DDX24, ARPC5, SMG1, EMB, IVNS1ABP, PNPLA2, TACC1, SRP54, CD7, GADD45GIP1, ARPC4, PDE3B, TGFBR2, BLTP1, UBL3, ETS1, NAP1L4, ZFP36, FMNL1, PDCD6IP, ID2, ANKRD11, ARID1A, BAX, BEX2, TERF2IP, CCAR1, UBQLN2, KLF12, TIPRL, ANKRD44, PRKDC, CTSS, REL, RPL18A, OSBPL8, RNF125, ADSS2, RPS6KA3, VPS13C, CEP350, ACAP2, CAMK4, PURA, CCND2, RTN4, XAF1, SF3B1, THAP7, A1BG, BZW1, ZBTB38, SETD2, LNPEP, HECTD1, KMT2A, OSTF1, TLN1, RGS10, EAPP, AGGF1, PPM1K, RC3H1, GLUD1, NUDT2, SMARCC1, SERPINB9, ZNF638, PRRC2B, PTPRC, PPP4R3B, DPYD, CYTH1, HNRNPH1, CCL5, DUSP1, SLAMF1, GLRX, ARL4A, PSMC1, SAMD9, RPL6, TRPM7, NDUFA7, MRPL57, ARHGEF6, LMBRD1, DDX21, TADA3, RAD21, SF3B4, YY1, PHTF2, YME1L1, LRPAP1, UHMK1, C19orf53, SYNGR2, AHNAK, PRPF40A, ISG20, ZRANB2, ITM2B, APBB1IP, ZBTB44, CNOT6L, ARID1B, PFKL, DGCR6L, MT1F, CD8B, AUP1, USP15, MYH9, RNMT, SETX, BPTF, GIMAP5, SECISBP2, BAZ1B, UBQLN1, SPN, MRPL34, MAP3K1, DYNC1H1, FXYD5, RCAN3, RBM4, DDX39A, MAP2K1, OFD1, TAOK3, TLE4, CCNH, PSMC6, ABLIM1, TRAF5, G3BP1, RPS4X, RBPJ, SERINC5, CDC42EP3, UTP23, RHOT2, EMD, GBP4, RBM14, KTN1, LAPTM4A, HNRNPL, RPL27A, SPTAN1, PCED1B, STT3B, CNOT4, CHCHD10, TIA1, SEC63, GLG1, BAZ2A, SNRPC, STK17B, TMX4, VCL, SP100, RPL23, INPP5D, SMCHD1, TNFSF10, C19orf25, TMED5, RALGAPA1, WAC, PDE7A, RPL41, CTCF, AKAP9, MINK1, XRN1, SRRM1, GSTK1, SEC31A, SDAD1, GLUL, ARID4B, ADD3, PPP2R5E, PRKACB, PAG1, PUM1, STK10, SH3KBP1, BIRC6, TMED4, SFPQ, UBXN1, UTS2, ADK, TRIM56, FUBP1, HNRNPU, CACYBP, CD47, IRAK4, CDKN2D, NR3C1, ARHGAP15, EIF2AK2, ADSL, PSMB8, GPR171, NIN, TMCO1, ATP2B1, CHD1, NME3, HERPUD1, SIGIRR, IGFLR1, SAT2, FLT3LG, GSDMD, FNTA, PARP8, TAF15, RELA, NOP58, TGOLN2, WSB1, IKZF3, PTP4A2, RNF213, TTC3, AKIRIN1, PABPN1, COMTD1, HIGD2A, POLR2B, ZNF493, DUSP2, CELF1, RBM25, ZBTB20, ZC3H13, YWHAH, LBR, CDC40, IFI6, STOM, SLC30A1, HELB, FTH1, DNAJC1, PPP2CA, PDS5A, CD164, UBE3A, NLRC3, KLRG1, PYHIN1, MAT2B, RNF149, TRA2A, USP8, ZNF292, MYO1F, PRRC2C, HERC4, RPL7A, MOB2, GLOD4, SIVA1, RAB29, GPATCH8, STK4, CHD2, PCSK1N, PIM2, PPP1R2, B4GALT1, POLR2J3, IFI16, LEF1, PIGC, SCAF11, SH2D1A, KDM2A, CCR7, EIF3A, NSA2, NCK1, MAL, GOLGA4, HMGB1, RASGRP1, DDX3X, SSH2, INPP4B, SRSF2, TUFM, CUL5, ANKHD1, YWHAZ, PPP1CB, BTG1, GPRIN3, KLRB1, HDAC2, MT1E, RPS27L, USP33, EIF3H, DENND4C, EPC1, PTPRA, TMEM165, RBL2, ATAD1, PTBP3, ODF2L, PCBP2, FGFR1OP2, TNKS2, ST3GAL1, FBXO3, PPM1B, CDC14A, SYNRG, NDFIP1, ATP2B4, RNH1, NUCKS1, PIK3R1, OSER1, NPDC1, CDC42, BBX, TSPO, PIM3, SELL, SLC3A2, MOB4, CSTB, SREK1, STAG2, ROCK1, THOC2, CFAP97, TGS1, ZNHIT1, JAML, REST, PRKAR1A, ITSN2, HSP90AA1, RPL19, SAP30BP, ANKRD49, BCL7B, BIN1, CNST, RB1CC1, DOCK8, TCIRG1, KANSL1, SATB1, TRANK1, IFITM3, TMEM160, MTR, CD55, PCF11, TNIK, RPL36AL, RAP2B, CAPN7, WHAMM, AKNA, TC2N, MT2A, STAT3, TRNT1, AAK1, FTL, ITGB7, C1GALT1, SET, BCLAF1, EPB41, GON4L, VCP, PHB2, NME4, DDIT4, UBXN11, PPP1R15A, C1orf162, CD40LG, SNX6, SORBS3, TNFAIP3
Column: 41514_2024_185_MOESM7_ESM.xlsx-CD4_Tem-name

Genes (764): HIF1A, CRIP1, RBM14, MYH9, FTL, CDC42, ANKRD12, RBMX, FLT3LG, ZBTB25, RCAN3, POLR2B, WAS, ZNF644, PRRC2B, TMOD3, ARID1A, CAPZA2, TTC14, SATB1, CDC37, SNRK, ARPC4, CD96, TCEA1, DEF6, BTG1, PDE7A, ARHGAP30, DOCK8, USP34, RPL36AL, N4BP2L2, FHIT, TGFBR2, MT-ND4L, AAK1, CASP1, CHD2, TMED4, PRPF8, MT1F, OXA1L, PCGF5, IKZF1, BNIP2, LRPAP1, FXYD5, FYRD1, BBX, RSRP1, ITSN2, YY1, SMDT1, KIF2A, CHD1, SFI1, CNOT6L, HSD17B11, ZNF493, KMT2C, PSMC6, STX16, BRWD1, PRPF40A, CNOT8, LDLRAP1, ARID4B, MRPS34, PPP2R5C, SYNE1, ERP29, ANKHD1, FTH1, ATXN7L3B, NIN, WIPF1, USP16, LNPEP, CD55, SELL, KDM2A, RASSF3, ACTN1, NIPAL3, ZC3HAV1, MTR, RPS20, RPP21, GZMM, GON4L, NME3, P2RY8, POLR2J3, CDK6, FNBP4, ALDH9A1, STK38, HIGD2A, IRF1, ITGB7, MT2A, LUC7L2, PPP4R3B, TMC8, RPL21, ATRX, CRLF3, STMN1, TMEM219, RPL14, RPL23, VCP, SMIM7, CD69, PPM1K, SFPQ, SPSB3, PTPN4, IFITM1, ABRACL, GADD45GIP1, ACTR3, RAB29, TTC3, LRBA, BRD2, TNIK, HDAC1, S100A9, AUP1, VEZF1, UBE2G2, SLC75A1, CORO7, SOD1, HNRNPR, NOP58, BACH2, RICTOR, JAK1, TIA1, ARHGAP15, ZC3H13, PTPRA, XRN1, PRKDC, PIK3R1, MBNL1, BTN3A2, BPTF, SF3A2, PCF11, RAD21, RNF126, BCL2, LRP10, RNF213, ZNF302, TRMT1, RBM5, NOG, STK17B, BZW1, VPS13C, SMG1, FAM107B, AIP, SETD2, LONP2, PHIP, PSMA4, GRPEL1, TCF25, GSTK1, NHP2, SLC25A45, S100A4, AKIRIN1, KDM4C, MAT2B, RAB14, ATF7IP2, TAF15, SNRPF, NDE1, NFKBIZ, FLNA, ELMO1, ILF3, TIAL1, PTPRC, PRDX6, SRRM1, RBM25, GTF2I, UBQLN1, IPCEF1, RABGAP1L, MICU2, GRAMD1A, EMB, RPIA, PPP1R12A, STX17, SCML4, MYLIP, IFI16, ZFC3H1, WDR33, TNRC6C, R3HDM4, RAPGEF6, ARPC5, HNRNPL, KRAS, RSF1, S100A10, THEMIS, SASH3, PPP2R5E, STT3B, DDX39A, PCED1B, HNRNPA2B1, MT-ND1, MALT1, EMD, NDUFV2, HLA-B, TMEM160, UBXN4, SP110, MAML2, DPP4, CHMP4B, SYNC, NDUFB4, YME1L1, TOP1, GSTM2, DHX36, PRPF38B, SAE1, IFITM3, YIPF4, STRAP, NFATC2, HNRNPD, ARL8B, CAPN7, SLC38A1, ATAD1, ZNF207, PURA, ASXL1, NUMA1, TCF7, DCAF5, ZRSR2, TNKS2, MTERF4, SH3BP5, MAP3K1, CAP1, ROCK1, UBE3A, ETNK1, WBP2, KMT2A, UHMK1, SPTBN1, CLEC2D, MT1E, SMAD2, FUS, RBM33, SNRPA, AHSA1, AASDHPPT, XBP1, ACAP1, RNF125, ADD1, UBTF, FAM133B, RPS3, TUFM, LEF1, GTF2H5, CLINT1, AKNA, FNTA, GRB2, SMARCC1, TARDBP, TCERG1, TSPO, STAG2, PNISR, GSPT1, BCLAF1, DOCK10, FBLN5, GPS2, ZNF638, MDM4, ADD3, XPO1, BIN1, IL6ST, SNRNP200, DPYD, YTHDC1, S100A6, HSF1, TNFAIP3, USP33, RBL2, NASP, CCT5, SLC7A6, HNRNPA3, PCSK7, MOB4, RANBP2, CDC40, APBB1IP, SRSF11, PHF20L1, WAPL, ITK, DDX5, REST, ZNF101, UBE2E1, AGGF1, SETD5, ATF7IP, TAF7, SUPT20H, SYNCRIP, SRSF5, GTF3A, UPP1, WTAP, S1PR1, ARF6, CELF2, MIER1, C16orf54, SEMA4D, RAB3GAP1, TRIM44, AKAP13, ZCCHC7, AQP3, MYC, ZBTB20, ITGA6, API5, SH3KBP1, NEMF, BANF1, NFATC3, NFKBIA, EML4, ANKRD44, IL32, RPL27A, SETX, METTL9, CLIC1, ATF6B, ARL6IP5, PAFAH1B1, SNRNP40, ZMYM2, FMNL1, AKAP9, HECTD1, NUCB2, ADTRP, MAPRE2, BDP1, WSB1, IVNS1ABP, UBE2L6, PCMTD1, SDHAF3, JMJD1C, SIGMAR1, CXCR4, PAK2, VAT1, LTB, S100A11, DR1, TMEM106B, ARF4, CYTH4, TRA2A, SNAP23, UBXN1, GIMAP5, CFDP1, FRYL, KAT6A, PTP4A2, TGOLN2, DNAJA2, CAPN2, PRKCH, BIRC6, ZNF800, SF3B1, RPL38, PLAC8, ARGLU1, ACTR2, ZKSCAN1, GPATCH8, BTF3L4, CPNE3, PIM1, STK10, KLF2, CRIP2, NCKAP1L, EPB41, SON, ADAR, H1-10, NGLY1, SREK1, RPS29, PAPOLA, PHC3, KDELR2, SBDS, USP15, MAL, IFI6, RNF138, CHD3, UTRN, HDAC2, NAA16, IER2, CBLB, CD3G, PACS1, ZFP36, LUC7L3, MTG1, SLFN5, SMARCA2, EAPP, PTPRCAP, PDCD5, BAZ1B, HMGN2, TMEM248, RPL41, TAOK3, MTPN, AHNAK, HNRNPH1, MAPKAPK3, LSM14A, CDK17, AK5, ETS1, PRKAR1A, H1-4, COTL1, IGFLR1, NUCKS1, HMGB1, RGS14, FOXP1, SERINC5, PHYKPL, ACTB, PPM1B, CREB1, ANXA1, USP10, DENND4C, WNK1, IL17RA, NPEPPS, CDC42SE2, PPP4R3A, MACF1, ANXA6, NRDC, RAD23B, KDELR1, PDCD10, RASA2, RNPC3, MACROH2A1, PHF3, KANSL1, GPBP1, KPNB1, TNRC6B, TAGLN2, CNST, DDIT4, GCC2, MMADHC, PIAS1, CAND1, SMCHD1, RPRD2, BCL11B, FIP1L1, TRAF3IP3, EDA, PRRC2C, HP1BP3, VIM, THUMPD1, CASP4, VOPP1, PUM1, NAP1L1, DNAJA1, UFM1, FYN, BAZ2A, RBM39, PSMG4, ERGIC2, NDFIP1, BAZ1A, RASGRP1, EIF3A, MCL1, SMAP2, FNBP1, SENP6, CA5B, FKBP5, CD46, ASH1L, RPL13A, CCNL1, ACAP2, CIAO1, AIF1, RBM27, HAX1, ZNF292, EEF1B2, SSBP2, DENND2D, ZRANB2, ABHD14B, PPP2CA, CNBP, KAT6B, ACIN1, RORA, G3BP1, TC2N, SYNGR2, LBR, CCNH, CELF1, CTNNB1, TAX1BP1, PLP2, ABLIM1, KMT2E, CD47, CCAR1, SYNRG, TPP2, PCM1, TRABD, ERCC5, RNMT, NKTR, ARHGEF6, ABT1, CREBZF, MARCKSL1, NEK9, SET, ANAPC5, ITGAL, GPX4, DCAF8, CYRIB, CYFIP2, RBBP4, PAG1, AKTIP, RPS26, JAK3, BNIP3L, RNASET2, SECISBP2, LPXN, PRKACB, CAPZA1, OGT, ARID5B, FAM13A, DIAPH1, DGKZ, SRRM2, BRD4, UTP23, DDX6, AFF4, CISH, MT1X, PLEKHA1, CUL5, SNRPE, RRP1B, ZBTB38, RBM6, FGD3, APBA2, VPS4B, PDCD6IP, ANXA5, CMPK1, SCAF11, RTN4, ATM, PITPNC1, TXNIP, CD40LG, STK17A, NR3C1, PHF1, EDEM3, PUM2, PNPLA2, RPL22L1, HNRNPU, SLC40A1, MTF2, SPATA13, TPI1, VHL, STAT3, JAML, EPC1, PTGER2, DYNC1H1, DDX17, LBH, CAMK4, TRA2B, LENG8, GRAP2, TTN, DPP7, SLC38A2, TM9SF2, MSL3, ISCU, HERC1, GADD45B, NIPBL, TLN1, HELB, PRRC2A, CHURC1, PRP4K, DDX24, PPP1CB, TMPO, MRPS24, RPL8, MAN2A1, RAP1B, CD164, SRSF4, RB1CC1, DENR, COXFA4, STK4, SRPK2, COPB1, CDKN2D, IL7R, DDOST, SERINC3, THOC2, RPS4X, CTDSP2, PIGC, CSTB, NPAT, DNAJB14, DYNLL1, SRGN, SSR1, OSBPL8, SSH2, TRIM56, PDS5A, SEC63, KDM5A, TMEM179B, SLTM, ELF1, EID1, LCP1, TCEA3, XAF1, PCBP2, NUDT2, TMC6, ANKRD10, KLF12, KTN1, ITM2B, ITM2A, CEP350, CCDC88C, MSN, GAPDH, PDE3B, TMEM165, PPP1R2, ATP1A1, HSP90AA1, SEC61G, MOB1A, BTG2, MED30, ZFAND6, PABPC4, RPS7, MYCBP2, CRBN, GLG1, PHF14, SPG7, PCBP1, TLK1, ADGRE5, NUP107, SSR2, IRAK4, FUBP1, PIM2, DDX46, NCOA3, EIF4G2, EMC4, CTSC, WHAMM, PTBP3, ITFG2
Column: 41514_2024_185_MOESM7_ESM.xlsx-CD4_Tn-name

Genes (610): PSME1, ASH1L, NDUFA6, RTN4, GPBP1, TCEA1, TSPO, AHNAK, SF3B1, RNF125, RNF7, SYNRG, TTC3, CHD3, NLRC3, ELF1, PTPN4, CD82, TUBB, TMOD3, CDC40, ODF2L, PCSK7, HLA-DQB1, RRP1B, PRRC2C, BDP1, TGOLN2, RPL6, PDIA3, YTHDC1, ARPC5, HNRNPH1, INPP5D, AKAP9, ETNK1, DOCK10, CHURC1, SPTBN1, GZMH, SNRPC, RASA3, EVL, HSPB1, FKBP5, ITGA4, SAMD9, NKTR, TPR, MRPL10, ARF4, COX6A1, EIF4G2, TAOK3, ANKRD44, UTRN, DHX36, RSBN1, XPO1, TAF1D, SMARCA4, IL7R, CD96, SORL1, RPL7, NDUFB9, DOK2, CHD1, SMDT1, GLG1, TAF15, PIK3IP1, PPIG, NCKAP1L, PTPRC, RNF213, CD164, TMEM106B, EIF4A2, SHISA5, RPL27A, RPS17, KLRB1, SRGN, LAPTM4A, SERINC1, UBL3, RNPC3, RPS20, PPP1R15A, TRA2A, NAP1L1, HBB, ACTR3, CD46, P4HB, CYTH1, COX5B, VCP, MAN1A2, MAD1L1, CCL5, FNBP4, AAK1, SUPT20H, SH3BGRL3, MYLIP, ATP1A1, HNRNPU, DRAP1, GON4L, PPP6R3, UBC, STK38, KPNB1, EIF3A, ATAD1, RSL1D1, DYNC1H1, TMED4, GIMAP2, DDX17, TM9SF2, PPM1K, SENP6, PPP2R5E, HSP90AB1, NKG7, ITGB1, NUCLEOLIN, SNRNP200, ILF3, LEF1, CCNL1, CTR9, MYH9, DDX39B, TMEM165, NFKBIA, ZNF292, KDM4C, TXNIP, TCF25, ATP2B4, KLRC4, UFM1, TMX1, BZW1, ARID4B, IFITM2, PRPF38A, ZNF638, TRIP11, PHF3, S100A11, UBE2I, THOC2, EML4, SETD2, BBX, ITGB2, TAX1BP1, SCML4, IKZF1, NR3C1, PCBP1, DUSP2, CHD2, LUC7L3, RPS6KA3, ATM, CDK12, KCNA3, DCAF7, CSTB, GCC2, PHC3, SMG1, NDFIP1, HLA-DPA1, KANSL1, KXD1, MZT2A, KAT6B, SMCHD1, SP3, RSRP1, SEC31A, DOCK8, TC2N, TGFBR2, SYNCRIP, LIMS1, ARHGAP30, RECQL, HERC1, SPG7, SRSF3, SF3B4, FNBP1, ZFP36, KLRK1, RASGRP1, BRD4, POLR2J3, NIPBL, PRKACB, MAN2A1, CAMK4, BLOC1S1, WSB1, SETX, ZC3H13, PRKX, PRKDC, CD247, EMB, ACAP2, ROCK1, ARID1A, ANAPC5, PPP3CC, STUB1, PPP1CB, NSD1, SRRM2, NSA2, SLC38A1, BTN3A3, SEC61B, TMC8, FUS, GAPDH, HP1BP3, SPTAN1, RAP2B, STK10, SERF2, LDHB, RNF167, S100A10, UBE2V1, ITSN2, USP8, CCAR1, TMEM123, NUCKS1, TPP2, RICTOR, CREBZF, RBM8A, FAM111A, NFATC2, CD74, ARPC4, DUSP1, SON, MT1F, DIDO1, SRSF11, YIPF4, NDUFV2, LSM14A, DDX3X, TNRC6B, BBLN, OXNAD1, ZBTB20, PTBP3, HSD17B11, DPYD, TRAPPC1, MT1E, RORA, JAK1, UBAC2, PCM1, SERPINB9, NUMA1, MACF1, MYCBP2, RBM4, XRN2, KMT2A, ADD3, PRRC2B, ZRANB2, CCR7, IL32, ATF7IP, DNAJB14, SELL, FRYL, PSMB10, TAF7, PCF11, CAPZA1, RCAN3, PAPOLA, PTMA, IDS, CASP8, RBBP4, ITCH, SAMHD1, SP110, MYL6, SECISBP2, TUBA1A, ARAP2, KLF2, BAX, RAB2A, ZFP36L2, SF3A2, SRP14, PRKAR2A, DCK, ARHGEF1, CRBN, CUL5, RHOC, PSME2, SRRM1, RPL23, SREK1, C16orf54, EIF4B, CASP4, GTF2I, FKBP8, EPC1, HLA-DPB1, ACIN1, PSMB6, HLA-DQA2, MYADM, PCBP2, PHIP, ACAP1, OFD1, HSPD1, SYNE2, IFITM3, BLTP1, KTN1, ERICH1, MAPRE2, DDIT4, EPB41, ALOX5AP, AKAP13, SRSF4, DDX18, SUPT16H, TMPO, OGT, BIRC6, TIA1, CCL4, BCLAF1, KAT6A, GSTP1, TLE4, SRSF5, CCNH, PCMTD1, KLF6, HLA-DRB1, NEMF, OSBPL8, HLA-DRA, FAM107B, HLA-DRB5, ABLIM1, G3BP1, DYNLT1, SRSF1, PAK2, STK17B, ARGLU1, THRAP3, ZNHIT1, CD52, TSPYL1, RAPGEF6, HIGD2A, SLFN5, KMT2E, TNKS2, TNIK, RPL36AL, LBH, HLA-DQA1, SRSF2, RPL38, NPEPPS, SH3KBP1, RAC1, PSMB9, CMC1, SETD5, PRMT2, DDX24, DNAJA2, AFF4, XRN1, DEF6, PRPF40A, TSC22D3, NCOR1, BRWD1, PLEK, PPP4R3B, ACTR2, LGALS1, CNST, CENPC, CLIC1, KDM5A, HSP90AA1, PRPF38B, ZC3HAV1, ATP2B1, PRPF8, THUMPD1, YME1L1, STX17, FOXP1, FTH1, SET, IFNAR2, CSNK2B, UBXN4, CD48, RBL2, KMT2C, ARRB2, USP15, S100A4, CCDC66, CCL4L2, RCSD1, GGNBP2, SFXN1, RPL13A, STK4, GZMA, ADAR, TXN, PSMB8, NDUFB10, PIM1, NELL2, JAK3, TTC14, PNN, CYFIP2, CDK13, CALR, BIN1, GUK1, DIP2A, GPR174, UHMK1, SNRK, HMGN3, UBTF, ST3GAL1, RAB29, SSH2, PSIP1, RBM6, LBR, MDM4, DDX6, CAPN7, CANX, CTNNB1, CCDC85B, PAG1, NIN, LRRFIP1, U2SURP, ATRX, TAGAP, GLUD1, RB1CC1, RPS29, MPHOSPH8, UBE3A, IKZF3, TNRC6C, ADK, ARHGEF3, NOSIP, TMEM87A, DBI, YPEL3, BPTF, B4GALT1, APBB1IP, DEK, PRDX2, PRPF6, ISG20, KDM2A, ABT1, HLA-C, STAT3, CD3G, CELF2, PUM1, TNFAIP3, HLA-B, ARHGAP15, HMGN2, CDC25B, PLAC8, RBM39, GPATCH8, ITM2B, PPP1R2, RGCC, CCNI, USP34, C12orf75, CHD9, ANKHD1, MTPN, BAZ1B, SF1, IRF1, PFN1, ALDH9A1, LENG8, MYC, LMBRD1, TMF1, DCAF8, KLF12, PNISR, HLA-DMA, UBE2L6, REL, COX5A, DDX21, GOLGA4, RBM25, WAS, SUB1, RNMT, HNRNPR, TRAF3IP3, BRD2, RNF149, SEC63, IPCEF1, NRDC, IFI16, BCL11B, RPL41, HERPUD1, S100A9, CST7, GZMK, HNRNPD, PTPRCAP, DIAPH1, PITHD1, SMARCC2, SCAF11, MRPL41, PUM2, PRP4K, MAT2A, RSF1, EIF2S3, JMJD1C, HNRNPA2B1, P2RY8, ZNF493, TCF7, RPS26, MZT2B, SFPQ, WASF2, RAD21, FGFR1OP2, ANP32E, ZBTB44, CEP350, TSPAN14, GSTK1, ARID1B, N4BP2L2, BAZ2A, ITK, MBNL1, CDC42, RPL23A, LNPEP, LUC7L2, RANBP2, PIAS1, PDCD6IP, KIF2A, PTPN6, EIF3E, TARDBP
Column: 41514_2024_185_MOESM7_ESM.xlsx-CD8_Tcm-name

Paper: PMC11606963 (part 13 of 27)
